Paper: PMC13617465
Gene lists read by software from the paper's tables and supplementary files (Rummagene). Names were converted to human gene symbols, whatever the organism studied; row order is not kept.

Column: v1.xml-Table_1-Target_gene
Genes (5): ACTB, CCL4, CD72, IFIT5, TNFRSF13C

Column: TBED-2026-6522916-s001.xlsx-Bug03_vs_7511_DEG-gene_name
Genes (51): ABCG4, ADGRA2, C2CD4C, CBS, CCL4, CCN1, CHST12, CPED1, CSF2RA, CSF3R, DMTN, EDIL3, EFHD1, ELAVL4, EMP1, ETV7, FABP3, FOXE1, GABRP, GAL3ST2, GKAP1, GPNMB, GPX1, HELQ, HSPA2, IGFALS, KIFC1, KRT7, LAMA1, LY86, MAFF, MBD2, MMP1, MMP9, OAZ1, OTUD1, PANX2, PARD3B, PDPN, PECAM1, RFESD, S100A12, SCN9A, SESN2, SFSWAP, SGSH, SLC6A9, SOSTDC1, SOX5, SOX7, SPATS2L
